Paper: PMC8516894 (part 1 of 3)
Gene lists read by software from the paper's tables and supplementary files (Rummagene). Names were converted to human gene symbols, whatever the organism studied; row order is not kept.

Column: 41467_2021_26271_MOESM9_ESM.xlsx-Sheet_1-core_signature_1
Caption: expressed by macrophages (Mø), suggesting that clusters in the corresponding supergroup might contain tumor-associated Mø1**6**  Supplementary Data 6
Genes (11): ACTG1, CD9, CDH1, EPCAM, ERBB2, GNAS, HNRNPA2B1, HNRNPK, HSP90AB1, PTPRF, TUBA1B

Column: 41467_2021_26271_MOESM9_ESM.xlsx-Sheet_1-core_signature_2
Caption: expressed by macrophages (Mø), suggesting that clusters in the corresponding supergroup might contain tumor-associated Mø1**6**  Supplementary Data 6
Genes (38): AEBP1, APOC1, APOE, ARSA, BGN, C1QA, C1QB, C1QC, C1R, C3, CD68, COL6A2, COMP, CST3, CTSB, CTSD, CTSZ, CYBA, EMILIN1, FBLN1, FTL, GSTP1, HLA-E, IGFBP4, JCHAIN, LAPTM5, LGALS1, NBL1, NNMT, PLD3, PSAP, RARRES2, SERPINF1, SH3BGRL3, SSR4, TAGLN, TIMP1, VIM

Column: 41467_2021_26271_MOESM9_ESM.xlsx-Sheet_1-core_signature_3
Caption: expressed by macrophages (Mø), suggesting that clusters in the corresponding supergroup might contain tumor-associated Mø1**6**  Supplementary Data 6
Genes (54): ACAP1, AIF1, ARHGAP45, B2M, BIRC3, C1S, C3, CCL19, CCL5, CD52, CD53, CD6, CD74, CST3, CTSC, CTSS, CXCL9, ETS1, FTL, HLA-A, HLA-B, HLA-C, HLA-DMB, HLA-DPA1, HLA-DPB1, HLA-DQB1, HLA-DRA, HLA-DRB1, HLA-E, IGFBP7, IL7R, ITGAX, ITGB2, LAPTM5, LCP1, LSP1, LTB, LYZ, MMP9, MS4A1, MS4A6A, NCOR2, PREX1, PTGDS, PTPRC, RAC2, SH3BGRL3, SRGN, TAP1, TIMP1, TMEM176B, TPT1, VIM, WIPF1

Column: 41467_2021_26271_MOESM4_ESM.xlsx-A-gene
Caption: with respect to their adjusted p value and fold change (Methods and Supplementary Data **1**)  Supplementary Data 1
Genes (910): A2M, AARD, ABCC11, ABCD3, ABHD11, ACACB, ACADSB, ACAP1, ACAP3, ACAT2, ACLY, ACOX2, ACP5, ACSL1, ACSL3, ACTB, ACTR2, ADA2, ADAMTS15, ADAP1, ADCK2, ADGRG1, ADH1B, ADIRF, AEBP1, AFF4, AGK, AGPAT2, AGPS, AGR2, AHNAK, AHR, AIF1, AIG1, AKAP9, AKR1A1, AKR7A3, ALAD, ALDOA, ALG14, AMH, ANKRD10, ANKRD30A, ANKRD36C, ANO1, ANXA1, AP1S1, AP2S1, APBB2, APMAP, APOC1, APOD, APOE, APOL6, APP, AQP1, AREG, ARF4, ARFGEF3, ARHGAP29, ARHGAP32, ARHGAP4, ARHGDIB, ARID5A, ARPC1A, ARRDC1, ARRDC3, ARVCF, ASAH1, ASPH, ATG10, ATG16L1, ATP13A2, ATP2A3, ATP2B4, ATP5MF, ATP5MK, ATP8B1, AZIN1, B2M, B3GALT5, B3GAT3, BACE2, BCAS1, BCL2L1, BCLAF1, BEST1, BGN, BHLHE40, BICDL1, BMP1, BNIP3, BOK, BSPRY, BST2, BTG1, BTG2, C11orf96, C12orf57, C12orf60, C1QA, C1QB, C1QC, C1R, C1S, C1orf162, C2orf72, C3, C6orf132, CA12, CA9, CACFD1, CACNG4, CACYBP, CALM2, CALML5, CAMK2N1, CAND1, CAPG, CAPN8, CARD10, CARHSP1, CAVIN1, CBX3, CCDC80, CCL18, CCL2, CCL3, CCL4, CCL5, CCND1, CCT5, CCT6A, CCT8, CD14, CD164, CD24, CD46, CD48, CD52, CD53, CD6, CD68, CD74, CD9, CDC16, CDH1, CDK12, CDK16, CDKN1B, CDKN2D, CENPW, CERS4, CERS6, CHCHD10, CHPF, CHST1, CITED2, CKB, CLCF1, CLDN12, CLDN3, CLDN4, CLDN5, CLDN7, CLIC3, CLMB, CLN5, CLSTN2, CLTC, CLU, CNN2, CNN3, COL12A1, COL13A1, COL18A1, COL1A1, COL1A2, COL3A1, COL4A1, COL4A2, COL5A2, COL5A3, COL6A2, COL6A3, COMMD6, COMP, COPB2, COXFA4L2, CPD, CPNE3, CPVL, CRABP2, CREB3, CREB3L4, CRIM1, CRIP2, CRISP3, CSF1R, CSPG4, CSRNP2, CST3, CST6, CTSB, CTSC, CTSD, CTSL, CTSS, CTSZ, CUEDC1, CX3CL1, CXCL10, CXCL9, CXXC5, CYB5A, CYBA, CYP4B1, CYTH2, D2HGDH, DAB2, DBI, DCN, DCPH1, DDX5, DEFB1, DEK, DENND11, DEPP1, DGKD, DGKZ, DHCR24, DHRS2, DHX9, DLG3, DMAP1, DNAJB2, DNAJC4, DNTTIP2, DPY30, DPYSL2, DR1, DSP, DST, DTX2, DUSP1, DUSP6, DUT, DYNC2I2, EBAG9, EBNA1BP2, ECT2, EDARADD, EDF1, EDN1, EDN2, EEF1A2, EFHD1, EGFL7, EGR1, EHD2, EIF1AX, EIF3B, EIF5A, ELF3, EMILIN1, EMP1, ENG, ENO1, ENPP1, ENY2, EPB41L2, EPCAM, EPHB3, EPHB6, EPHX1, EPOP, EPPK1, EPS8, ESR1, ESRP1, ETFA, EVL, F7, FAAH, FABP4, FAM168A, FAM241A, FARP1, FBLN2, FBXO32, FBXW5, FCGBP, FCGR2A, FCGR3A, FCGRT, FGFR3, FGL2, FHL2, FIS1, FKBP2, FLNA, FLNB, FN1, FNBP1L, FNDC10, FOS, FOXP4, FTH1, FTL, FUCA1, FUCA2, FUT8, FXYD3, GADD45G, GALNT3, GALNT7, GAPDH, GAS6, GATA3, GBP1, GBP2, GBP4, GCHFR, GCLM, GDF15, GFUS, GGCT, GLUL, GM2A, GNAI2, GNAS, GNB4, GNG11, GNL2, GOLGA8A, GPBP1L1, GPC1, GPC3, GPC4, GPI, GPNMB, GPR183, GPRC5A, GPT, GPX4, GRK3, GRN, GSN, GSR, GSTP1, GTF2B, GYPC, H1-2, H2AC6, H2AJ, H2AZ1, H2BC21, H2BC5, HADH, HAGHL, HCAR1, HCK, HCLS1, HCST, HDAC11, HES6, HLA-A, HLA-B, HLA-C, HLA-DMA, HLA-DMB, HLA-DPA1, HLA-DPB1, HLA-DQA1, HLA-DQB1, HLA-DRA, HLA-DRB1, HLA-E, HMGB1, HMGB2, HMGB3, HMGCS1, HMGN1, HMGN3, HMOX1, HNRNPA2B1, HNRNPA3, HNRNPD, HNRNPF, HNRNPH1, HNRNPK, HNRNPM, HNRNPUL2, HPN, HSP90AA1, HSP90AB1, HSP90B1, HSPA1A, HSPB1, HSPE1, HSPG2, HTRA1, IARS2, ICAM1, ID2, IDH1, IDI1, IER5, IFI27, IFI6, IFT122, IGFBP2, IGFBP3, IGFBP4, IGFBP7, IL13RA1, IL2RB, ILF2, ILF3, IMPA2, INIP, INPP5J, IRF1, IRS1, IRX2, ISG20, ITGA1, ITGA3, ITGAV, ITGAX, ITGB2, ITGB4, ITGB5, ITGB6, ITGB8, ITM2B, ITPR1, JAG1, JAK3, JCHAIN, JUNB, JUND, JUP, KCNMA1, KCTD12, KDELR1, KDM7A, KIAA0586, KIF12, KLF4, KLF6, KLHDC2, KLHL27, KMT2D, KMT5C, KRT14, KRT15, KRT17, KRT18, KRT19, KRT8, KRT81, L3MBTL3, LAMB2, LAMB3, LAMC2, LAPTM5, LARP1, LASP1, LCP1, LDHA, LDLRAD2, LFNG, LGALS1, LGMN, LIMK1, LIPA, LMAN1, LMAN2, LMNA, LMO4, LMTK3, LONP1, LRATD2, LRP1, LRRC75B, LRRC8B, LRRC8D, LTV1, LUM, LYPLA1, LYZ, MACC1, MACO1, MAD2L1, MAFB, MAGED1, MAL2, MAN1A1, MAP2K2, MAP3K4, MAP7, MAST2, MATK, MBD6, MCAM, MCF2L, MCRIP2, MDH1, MDK, MED1, MED23, MEGF9, METRN, MFGE8, MFSD12, MGAT4A, MGP, MGST1, MICOS13, MIDN, MISP, MKNK2, MKRN1, MLLT6, MLPH, MMACHC, MMP1, MMP11, MMP14, MMP2, MMP9, MORF4L2, MPZL3, MRPL12, MRPL13, MRPL3, MRPL41, MRPS33, MS4A6A, MS4A7, MSH2, MT2A, MTF2, MTHFD2, MTRR, MUC1, MUC6, MUCL1, MVD, MVP, MYH14, MYH9, MYL6, MYL9, MYO5C, N4BP3, NAGK, NASP, NAXD, NAXE, NBL1, NCOA7, NCOR2, NDRG1, NDUFA11, NDUFA3, NDUFAB1, NDUFB2, NDUFB7, NDUFB9, NDUFC1, NDUFS1, NECTIN2, NEU4, NFASC, NFATC4, NFKBIA, NFRKB, NGFR, NHERF2, NINJ1, NNMT, NPL, NQO1, NR3C1, NR4A1, NRBP1, NREP, NTN4, NUDC, NUFIP2, NUPR1, NXPH4, OLR1, OSR1, P4HA1, PABPC1, PACSIN3, PARP1, PATJ, PBX1, PCDH1, PCNA, PCP4L1, PCSK7, PDCD5, PDGFRB, PDIA4, PDP1, PDXDC1, PEX16, PEX3, PFDN2, PFKFB3, PFKP, PGK1, PGRMC1, PHLDB2, PIEZO1, PIK3R3, PITX1, PKN1, PKP1, PKP2, PLAAT4, PLD3, PLEKHS1, PLK2, PLK3, PLTP, PLVAP, PLXNA3, PLXNB2, PLXND1, PMP22, PNMT, PODXL2, POLD2, POSTN, PPA1, PPCS, PPDPF, PPIB, PPP1CA, PPP1CB, PPP1R16A, PPP1R18, PPP1R1B, PRDX1, PRDX3, PREX1, PRKDC, PROM2, PRR7, PRRC1, PRRG4, PRSS23, PRSS8, PSAP, PSMA7, PTBP2, PTMS, PTN, PTP4A1, PTPRC, PTPRJ, PTPRU, PTRH2, QSOX1, R3HDM4, RAB11FIP1, RAB20, RAB2A, RAB32, RABAC1, RAD21, RALY, RARRES1, RARRES2, RASD1, RASGEF1B, RASSF3, RASSF4, RBBP8NL, RBPMS, REEP3, RET, RGS1, RHBDL3, RHOC, RHOV, RNASE1, RND3, RNPS1, RORC, RSRP1, S100A1, S100A10, S100A14, S100A2, S100A4, S100A8, S100A9, S100P, SACK1F, SAR1B, SAT1, SCAF11, SCARB1, SCCPDH, SCD, SCGB1D2, SCGB2A1, SCGB2A2, SCP2, SCPEP1, SDC1, SDC4, SDF2, SDS, SEC61A1, SELENOM, SELENON, SELENOP, SELENOS, SEMA3B, SERF2, SERHL2, SERINC1, SERPINF1, SETD7, SF3B6, SFN, SFRP2, SFRP4, SGK1, SH3BGRL, SH3BGRL3, SH3GLB2, SHMT2, SHROOM1, SLAMF7, SLBP, SLC12A2, SLC13A2, SLC16A3, SLC18B1, SLC19A1, SLC25A6, SLC2A1, SLC37A3, SLC40A1, SLC44A2, SLC49A3, SLC6A8, SLC6A9, SLCO2B1, SLPI, SMARCA1, SMC4, SMPDL3A, SNCG, SNRPA1, SNX7, SOX13, SOX4, SOX9, SPAG5, SPARC, SPEG, SPI1, SPIRE1, SPP1, SPTSSB, SQLE, SRGN, SRI, SRP14, SRRM2, SRSF3, SRSF4, SRSF7, SSBP1, SSR4, ST3GAL1, ST6GALNAC2, STARD10, STAT1, STRAP, STS, STX7, SULF1, SUSD2, SYBU, SYNGR2, SYPL1, SYT7, TACSTD2, TAGLN, TAGLN2, TANC2, TAP1, TAP2, TBC1D9, TCP1, TFF1, TFF3, TGFBR1, TGM2, THSD4, THY1, TIMP1, TIMP3, TIPARP, TLCD4, TLE5, TM9SF3, TMC5, TMC6, TMED5, TMEM164, TMEM176B, TMEM184A, TMEM25, TMEM45A, TMEM63A, TMPO, TMSB4X, TNC, TNFAIP2, TNFRSF18, TNFRSF19, TNFSF13B, TNK2, TNNT1, TOP1, TOP2A, TOP2B, TP53I11, TP53INP1, TPD52, TPI1, TPM1, TPM2, TPR, TPT1, TRIB2, TRIM24, TRIM29, TRIM44, TRIM59, TRIO, TRIOBP, TRPS1, TSPAN1, TSPAN13, TSPO, TTC12, TTC3, TTC36, TUBA1B, TXNDC12, TYROBP, UBA1, UBE2L6, UBE2M, UBE2T, UBE2V2, UGDH, UGT2B11, UQCRC1, UQCRQ, UTRN, VDAC1, VEGFA, VEZT, VIM, VLDLR, VPS28, VTA1, VTCN1, VWA1, VWF, WFDC2, WFS1, WIPF1, WNK4, WNT7B, WSB1, WWP1, XAF1, XBP1, YIF1A, YTHDF3, YWHAG, ZBTB17, ZC3H11A, ZDHHC11B, ZFC3H1, ZFP36, ZFP36L2, ZFPM1, ZHX1, ZMIZ2, ZMYND10, ZMYND19, ZNF326, ZNF644, ZYX

Column: 41467_2021_26271_MOESM4_ESM.xlsx-B-gene
Caption: with respect to their adjusted p value and fold change (Methods and Supplementary Data **1**)  Supplementary Data 1
Genes (1243): A2M, AATF, ABHD15, ACACA, ACADS, ACADSB, ACADVL, ACAT2, ACOT13, ACP5, ACTA2, ACTB, ACTG1, ACTN4, ACTR2, ADA2, ADAM10, ADAM9, ADAR, ADGRE5, ADGRG1, ADIPOR1, ADIRF, AEBP1, AGR2, AGR3, AHCY, AHNAK, AIF1, AIMP1, AK5, AKAP1, AKT1, ALCAM, ALDH18A1, ALDH1A3, ALDH3B2, ALG5, AMOTL2, AMZ2, ANKRD40, ANO1, ANPEP, ANXA1, ANXA2, ANXA7, AP1M2, AP2B1, APEX1, APOC1, APOD, APOE, APOL1, APOL2, APOL3, APOL6, APP, AQP1, AR, AREG, ARF1, ARF4, ARHGAP23, ARHGAP35, ARHGAP45, ARHGDIB, ARHGEF1, ARID5A, ARL1, ARL6IP1, ARPC1B, ARPC3, ARRDC2, ARRDC3, ARSD, ARSG, ARVCF, ASAH1, ASPH, ASS1, ATF3, ATF4, ATG10, ATOX1, ATP1A1, ATP2A2, ATP5F1A, ATP5F1B, ATP5F1C, ATP5F1E, ATP5IF1, ATP5MC1, ATP5MC3, ATP5MG, ATP5MJ, ATP5MK, ATP5PF, ATP5PO, ATP6AP2, ATP6V0E1, ATP6V1C2, AUTS2, AZGP1, B2M, BAMBI, BARX2, BCLAF1, BEST1, BGN, BHLHE41, BIK, BIRC3, BLVRA, BRD2, BST2, BTBD2, BUB3, BZW2, C1QA, C1QB, C1QC, C1S, C1orf21, C3, C6orf62, C6orf89, CA12, CAB39, CACNG4, CACYBP, CALHM6, CALM1, CALM2, CALM3, CALR, CAMSAP3, CANX, CAPG, CAPRIN1, CASK, CAVIN1, CBLN2, CBX1, CBX3, CBX5, CCDC47, CCL19, CCL2, CCL28, CCL5, CCL8, CCN1, CCND1, CCNG2, CCNL2, CCR7, CCT2, CCT3, CCT4, CCT5, CCT6A, CD14, CD24, CD37, CD38, CD44, CD46, CD47, CD48, CD52, CD53, CD59, CD63, CD68, CD69, CD74, CD79A, CD9, CD99, CDC34, CDC42, CDC42EP1, CDC42EP4, CDC42SE1, CDH1, CDH2, CDK5RAP3, CDKN3, CDV3, CEBPB, CEP95, CERS2, CETN2, CFD, CFL1, CHCHD1, CHCHD2, CHDH, CHI3L1, CHPT1, CHST3, CIMAP1B, CIRBP, CISD3, CKS1B, CLASRP, CLDN11, CLDN3, CLDN4, CLIC1, CLPTM1L, CLSTN2, CLTC, CLU, CMBL, CMPK2, CNBP, CNDP2, CNIH4, CNN2, COA6, COL16A1, COL17A1, COL1A1, COL1A2, COL27A1, COL3A1, COL4A1, COL7A1, COMMD3, COMMD6, COMTD1, COPA, COPB2, COPE, COPS9, COPZ1, COTL1, COX11, COX17, COX5A, COX6A1, COX6C, COX7A2, COX7B, COX7C, COX8A, COXFA4, CP, CPSF3, CPVL, CRABP2, CRACR2B, CREB3L4, CREG1, CRIM1, CRIP2, CRYAB, CSE1L, CST3, CSTF3, CTBP1, CTDSP2, CTHRC1, CTNNA1, CTNNB1, CTSB, CTSC, CTSD, CTSH, CTSL, CTSS, CTSZ, CTTN, CWC25, CX3CL1, CXCL10, CXCL11, CXCL13, CXCL14, CXCL9, CXCR4, CXXC5, CYB561, CYB5A, CYBA, CYBB, CYBRD1, CYCS, D2HGDH, DAD1, DAP, DAP3, DBI, DCAF12L2, DCN, DCPH1, DCTPP1, DDR1, DDX17, DDX42, DDX5, DDX60, DDX60L, DEFB1, DEPP1, DHCR24, DHRS7, DHX15, DHX58, DHX9, DKK3, DLG5, DMAP1, DNAJA1, DNAJB1, DNAJB2, DNAJC1, DNAJC10, DNAJC15, DNMT1, DPM1, DPY30, DPYSL2, DST, DSTN, DTX3L, DUS1L, DUT, DYNLL1, DYNLT1, EBNA1BP2, ECHDC2, EEF1A2, EEF1D, EFHD1, EFNA1, EFS, EGFL7, EGR1, EIF1, EIF2AK2, EIF3H, EIF3K, EIF3M, EIF4A2, EIF4G1, EIF4G2, ELAPOR1, ELF1, ELF3, ELF5, ELOVL5, EME1, ENDOD1, ENKD1, ENOSF1, ENTPD2, EP400, EPCAM, EPHB3, EPPK1, EPS8L2, EPSTI1, ERBB2, ERBB3, ERGIC1, ESR1, ESRP1, ETNK2, ETS1, ETV7, EVL, EXOC7, EZH2, EZR, F11R, FADS2, FAM168A, FAM168B, FAM177A1, FAM193B, FAM20C, FARP1, FASN, FAU, FBXO32, FBXO7, FCGBP, FCGR3A, FDCSP, FDFT1, FDPS, FERMT3, FGFR1, FHIP2B, FKBP1A, FKBP4, FLNA, FLOT1, FN1, FOSB, FOXA1, FTH1, FTL, FUBP1, FURIN, FUT8, FXYD3, GABRP, GALNT6, GAS6, GATA3, GBP1, GBP2, GBP3, GBP4, GBP5, GFUS, GGCT, GGH, GGNBP2, GGT7, GHITM, GLO1, GLRX3, GLUL, GM2A, GMDS, GNAI3, GNAS, GNB1, GNG5, GOLGA3, GOLGA8A, GOLGA8B, GPBP1, GPI, GPNMB, GPR108, GPRC5A, GPRC5B, GRB7, GRINA, GRK2, GRN, GSN, GSPT1, GSTK1, GSTM3, GSTP1, GTF3C6, H1-0, H2AZ1, H2AZ2, H3-3B, H6PD, HACD3, HADH, HDAC5, HDGF, HEBP2, HELZ2, HERC5, HERC6, HERPUD1, HES4, HEXD, HIBCH, HINT1, HLA-A, HLA-B, HLA-C, HLA-DMB, HLA-DPA1, HLA-DPB1, HLA-DQA1, HLA-DQB1, HLA-DRA, HLA-DRB1, HLA-E, HLA-F, HMGB2, HMGCS1, HMGN1, HNRNPA0, HNRNPA2B1, HNRNPA3, HNRNPAB, HNRNPC, HNRNPF, HNRNPH1, HNRNPH2, HNRNPK, HNRNPM, HNRNPU, HNRNPUL1, HSBP1, HSD17B4, HSP90AA1, HSP90AB1, HSP90B1, HSPA1A, HSPA5, HSPA8, HSPB1, HSPD1, HSPE1, IARS2, ICAM1, IDH2, IDI1, IER3, IFI16, IFI27, IFI35, IFI44, IFI44L, IFI6, IFIH1, IFIT1, IFIT2, IFIT3, IFITM2, IFITM3, IFNGR1, IFNGR2, IGFBP3, IGFBP5, IGFBP7, IK, IL13RA1, IL17RC, IL18BP, IL1RN, IL4I1, IL7R, ILF2, ILF3, IMMP1L, IMPDH2, INSIG1, IRF1, IRF2BP2, IRF6, IRF7, IRX1, IRX2, IRX3, IRX5, ISG15, ISG20, ISOC1, ITGAV, ITGAX, ITGB2, ITGB4, ITGB5, ITGB6, ITGB8, ITM2B, JADE3, JCHAIN, JTB, JUN, JUNB, JUND, JUP, KANSL1, KCNN4, KCTD2, KDELR2, KHDRBS1, KIAA0040, KIAA1217, KIT, KLF6, KPNA2, KRT14, KRT15, KRT17, KRT18, KRT19, KRT23, KRT5, KRT7, KRT8, KRT81, LAG3, LAGE3, LAMA5, LAMB2, LAMB3, LAMC2, LAMTOR5, LAP3, LAPTM4A, LAPTM5, LARGE2, LASP1, LBH, LBR, LCP1, LDHA, LDHB, LDLR, LDLRAD3, LENG8, LGALS1, LGALS3, LGALS9, LGMN, LIG3, LIMD2, LMAN1, LMNA, LPCAT1, LRIG1, LRRC59, LRRC75A, LSM1, LSM4, LSM5, LSP1, LSR, LTAP1, LTB, LTB4R, LTBP2, LTBP3, LTF, LTO1, LUC7L3, LUM, LY6E, LYPD3, LYPLA1, LYZ, MACROH2A1, MAGED1, MAGED2, MAL2, MARCKSL1, MARF1, MBD3, MBOAT7, MCAM, MCCC2, MCL1, MDH1, MDK, MED1, MELTF, METTL3, METTL5, MFGE8, MGP, MGST1, MGST3, MICALL2, MICOS10, MIEN1, MLF2, MLLT1, MLLT6, MLPH, MMACHC, MMP11, MMP7, MMP9, MOB1A, MORF4L2, MOV10, MPC2, MPEG1, MRFAP1, MRNIP, MRPL21, MRPL45, MRPL47, MRPL51, MRPS16, MS4A1, MS4A6A, MS4A7, MSL1, MSMB, MSMO1, MSN, MT1E, MT2A, MTCH1, MTHFD1, MTHFD2, MUC1, MX1, MX2, MXRA8, MYADM, MYBPC1, MYD88, MYH11, MYH9, MYL12A, MYL12B, MYL9, MYLK, MYO19, MZT2A, MZT2B, N4BP1, NACA, NAP1L1, NAT1, NAT14, NBR1, NCKAP1, NCOA7, NCOR1, NCOR2, NDFIP1, NDRG2, NDUFA1, NDUFA11, NDUFA12, NDUFA6, NDUFAB1, NDUFB1, NDUFB2, NDUFB3, NDUFB4, NDUFB6, NDUFB7, NDUFC1, NDUFC2, NDUFS4, NEIL1, NFIB, NFKBIZ, NGFR, NHSL3, NISCH, NKG7, NLRC5, NME1, NNMT, NOL11, NONO, NOTCH2, NPC2, NPM1, NQO1, NR2F1, NR2F6, NR4A1, NSD3, NT5C3A, NTN4, NTRK2, NUB1, NUCLEOLIN, NUMA1, NUP85, OAS1, OAS2, OAS3, OASL, OAT, OBSCN, OBSL1, OCIAD1, OGFR, OLA1, OSR1, P3H4, PABPC1, PAICS, PAM, PANK3, PAPOLA, PARP1, PARP10, PARP12, PARP14, PARP9, PBX1, PCBP1, PCBP2, PCDH10, PCGF2, PCNA, PCSK7, PDCD4, PDCD5, PDCD6, PDIA3, PDIA4, PDIA6, PDLIM1, PDLIM3, PDLIM7, PDXDC1, PDZK1IP1, PEBP1, PER1, PERP, PFN1, PGAP3, PGGHG, PGK1, PGRMC1, PHB1, PHYKPL, PIAS3, PIEZO1, PIGR, PIGS, PIK3R1, PIM3, PIN4, PIP, PIP4K2B, PKM, PKMYT1, PLA2G2D, PLAAT3, PLAAT4, PLAU, PLEKHJ1, PLEKHS1, PLK2, PLPP2, PLPP5, PLPPR3, PLSCR1, PLXNB1, PLXNB2, PML, PNMT, PNPLA6, PNPT1, PODXL, POLR2G, POLR2H, POMP, POSTN, PPDPF, PPFIA1, PPIF, PPM1K, PPP1CB, PPP1CC, PPP1R13L, PPP1R14B, PPP1R16A, PPP1R18, PPP1R1B, PPP2R1A, PPP3CA, PRDX1, PRDX3, PRDX4, PRDX6, PREX1, PRKAR1A, PRKD2, PRMT1, PRNP, PROM1, PROM2, PRRC2A, PRSS23, PRSS8, PSAP, PSMA3, PSMA4, PSMA7, PSMB1, PSMB3, PSMB4, PSMB5, PSMB8, PSMB9, PSMC4, PSMC5, PSMD1, PSMD12, PSMD2, PSME1, PSME2, PTGDS, PTGES3, PTMA, PTMS, PTN, PTP4A2, PTPRC, PTPRF, PTTG1, PVALB, QDPR, QSER1, RAB11FIP1, RAB1A, RAB34, RAB3GAP1, RABGAP1L, RAC1, RAC2, RACK1, RAN, RARRES1, RASSF4, RASSF5, RBCK1, RBIS, RBM3, RBM5, RBM8A, RBPMS, RBX1, RCAN1, REEP5, REPIN1, RFFL, RGS1, RGS2, RHOA, RHOB, RIGI, RNASET2, RNF114, RNF130, RNF145, RNF149, RNF213, RNF7, ROBO3, RRBP1, RRM2, RSAD2, RTF1, S100A10, S100A11, S100A14, S100A16, S100A8, S100A9, SAA1, SAA2, SAMD1, SAMD9, SAMD9L, SAP18, SARAF, SAT1, SCAP, SCD, SCFD1, SCGB1D2, SCGB2A2, SCGB3A1, SCIN, SCPEP1, SCUBE2, SDC1, SDC4, SEC11C, SEC14L2, SEC16A, SEC61G, SECTM1, SELENOF, SEMA3C, SEMA4C, SEPHS2, SEPTIN9, SERF2, SERP1, SERPING1, SETD5, SF3B6, SFPQ, SFRP1, SGSM2, SH2B1, SH3BGRL, SH3BGRL3, SH3BP1, SHC2, SHFL, SHISA2, SHISA5, SIAH2, SIVA1, SKIC2, SKIC8, SKP1, SLC12A2, SLC25A1, SLC25A28, SLC25A29, SLC25A3, SLC25A37, SLC25A5, SLC27A1, SLC2A10, SLC2A4RG, SLC35B1, SLC35F6, SLC38A1, SLC38A2, SLC38A5, SLC39A1, SLC4A2, SLC7A2, SLFN5, SLIRP, SLITRK6, SLPI, SMC4, SMCHD1, SMIM14, SNRNP70, SNRPB, SNRPD1, SNRPF, SNRPG, SOCS7, SOD1, SOD2, SOX4, SOX9, SP100, SP110, SPARC, SPDEF, SPINT1, SPINT2, SPNS2, SQLE, SQSTM1, SRCIN1, SREBF1, SREBF2, SRGN, SRP72, SRP9, SRRM2, SRSF1, SRSF2, SRSF3, SRSF5, SRSF6, SRSF7, SSBP1, SSR1, SSR3, SSR4, ST14, STAB1, STAC2, STAP2, STARD10, STARD7, STAT1, STAT2, STAU1, STC2, STMN1, STOM, STOML2, STRAP, SUGP2, SULF1, SULF2, SUN2, SURF4, SYCE1L, SYNM, SYVN1, TACSTD2, TAF15, TAGLN, TANC2, TAP1, TAP2, TBC1D9, TBX3, TCEA3, TCEAL4, TCIM, TCP1, TEX2, TFAP2A, TFF1, TFF3, TFRC, TGFB1I1, TGM2, TIA1, TIMM17A, TIMP1, TIMP3, TINAGL1, TJP3, TM4SF1, TM9SF2, TM9SF3, TMBIM6, TMC6, TMED10, TMED2, TMED7, TMEM101, TMEM123, TMEM14A, TMEM14B, TMEM165, TMEM176B, TMEM184B, TMEM230, TMEM258, TMEM263, TMEM63A, TMEM87A, TMEM9, TMPO, TMSB10, TMSB4X, TMT1A, TNFAIP2, TNFAIP3, TNFSF10, TNS4, TOB1, TOM1L1, TOMM20, TOMM7, TP63, TPD52, TPM2, TPM3, TPRKB, TPT1, TRA2B, TRABD2B, TRAFD1, TRAM1, TREM2, TRIB1, TRIM22, TRIM25, TRIM29, TRIM59, TRIP6, TRMT112, TSC22D3, TSPAN13, TSPOAP1, TTC39A, TUBA1B, TUBA1C, TUBA3D, TUBB, TUBB4B, TXN, TXNDC17, TXNIP, TXNL4A, TYMP, TYMS, TYROBP, UBA7, UBAP2L, UBB, UBC, UBE2C, UBE2I, UBE2L6, UBE2M, UBE2T, UBE2Z, UBE3A, UBL5, UGCG, UGDH, UNC93B1, UNK, UQCR10, UQCRB, UQCRH, UQCRQ, USP22, UTP18, VAPA, VAV3, VCP, VDAC1, VDAC2, VGLL4, VIM, VIPR1, VMP1, VOPP1, VPS29, VPS52, VTCN1, WARS1, WASF2, WDR46, WDR6, WDR83OS, WEE1, WFDC2, WIPF1, WIPI1, XAF1, XBP1, XDH, XRCC5, YPEL3, YWHAE, YWHAG, YWHAQ, YWHAZ, ZBP1, ZC3HAV1, ZFP36, ZFP36L1, ZFP36L2, ZFPM1, ZFTRAF1, ZMIZ1, ZMYND19, ZNF358, ZNF395, ZNF652, ZNF655, ZNFX1, ZNHIT3, ZSCAN31, ZWINT
